Paper: PMC3677239
Gene lists read by software from the paper's tables and supplementary files (Rummagene). Names were converted to human gene symbols, whatever the organism studied; row order is not kept.

Column: 12561_2012_Article_9066.nxml--TF
Caption: 1, and constructed various models to predict binding sites of 9 different TFs (Table **2**)  Summary of TF ChIP-seq dataEGR1GABPSRFUSFNRSFE2F4E2F6MYCCTCF
Genes (7): CTCF, SRF, MYC, E2F6, REST, E2F4, EGR1
